Paper: PMC3939699
Source: Rummagene, which extracts columns of genes from supplementary tables. Genes are given as human symbols even where the study used another organism, and not in the table's order.

Column: v1.xml-Table_I-Product
Genes (5): CCL17, CCL22, CXCL10, GAPDH, MMP12
